Paper: PMC7382133
Source: Rummagene, which extracts columns of genes from supplementary tables. Genes are given as human symbols even where the study used another organism, and not in the table's order.

Column: FSN3-8-3157-s005.doc-0-Second-level_index
Caption: software, the weight of the FSSP indexes is determined using Super Decision software (Table **S5**)  Table S5  Click here for additional data file
Genes (5): C4A, C5, C3, C2, C6
